Paper: PMC13464550
Gene lists read by software from the paper's tables and supplementary files (Rummagene). Names were converted to human gene symbols, whatever the organism studied; row order is not kept.

Column: ADVS-9999-e77067-s002.xlsx-Table_S11-Unnamed_1
Genes (18): AKR1B10, LRP2, PSMB7, PIK3R1, SDC3, HAAO, ACHE, AADAT, CSNK2B, ME1, PSMD7, PSMB2, GPC4, GPC6, MDH1, PSMB4, EEF1E1, AK4

Column: ADVS-9999-e77067-s002.xlsx-Table_S12-Unnamed_1
Genes (35): SERPINF2, MET, PRL, NTN4, FUT3, HRG, CDK5, CCL2, CCL28, KLK12, IL22RA2, SELL, LILRB2, EPHA5, COLEC11, ADAMTS1, FCN2, LILRB1, NTRK2, SLAMF6, ECE1, CHRDL1, MICA, PLAT, MB, CXCL12, FCGR2B, KIR2DL4, THBS2, TFPI, EFNA4, CCL11, AHSG, RTN4R, CDH1
